Paper: PMC8632655
Source: Rummagene, which extracts columns of genes from supplementary tables. Genes are given as human symbols even where the study used another organism, and not in the table's order.

Column: DataSheet1.docx-0-Unnamed_0; DataSheet1.docx-0-Unnamed_1
Caption: Click here for additional data file
Genes (37): ABCG2 BCLAF1 BIRC2 BNIP3 BUB1 CA9 CCNA2 CD24 CD44 CDH1 CDH2 CDKN1A CXCL12 CXCR4 ERBB2 ESR1 GAPDH HK2 ID1 MKI67 MMP9 MUC1 NANOG PGK1 PGR POU5F1 RPS10 RPS26 SAP30 SERPINE1 SLC2A3 SNAI1 SNAI2 SOX2 TWIST1 VEGFA VIM

Column: Table1.xlsx-S_Table_3-Unnamed_0
Caption: Click here for additional data file
Genes (37): ABCG2 BCLAF1 BIRC2 BNIP3 BUB1 CA9 CCNA2 CD24 CD44 CDH1 CDH2 CDKN1A CXCL12 CXCR4 EPCAM ERBB2 ESR1 FOSL1 HIF1A HK2 ID1 ITGA6 MKI67 MMP9 MUC1 NANOG PGK1 PGR POU5F1 SAP30 SLC2A3 SNAI1 SNAI2 SOX2 TWIST1 VEGFA VIM

Column: Table1.xlsx-S_Table_4-Unnamed_0; Table1.xlsx-S_Table_5-Unnamed_0
Caption: Click here for additional data file
Genes (35): ABCG2 BCLAF1 BIRC2 BNIP3 BUB1 CA9 CCNA2 CD24 CD44 CDH1 CDH2 CDKN1A CXCL12 CXCR4 ERBB2 ESR1 HK2 ID1 ITGA6 MKI67 MMP9 MUC1 NANOG PGK1 PGR POU5F1 SAP30 SERPINE1 SLC2A3 SNAI1 SNAI2 SOX2 TWIST1 VEGFA VIM
